Paper: PMC11045525
Gene lists read by software from the paper's tables and supplementary files (Rummagene). Names were converted to human gene symbols, whatever the organism studied; row order is not kept.

Column: Vetworld-17-645.nxml-Table-5-Abbreviation
Genes (10): SIGLEC15, MUC1, CD163, GP5, MRC1, ITGAM, ITIH4, ITGAX, TYROBP, SPN
